Gene lists read by software from the paper's tables and supplementary files (Rummagene). Names were converted to human gene symbols, whatever the organism studied; row order is not kept.

Genes (2137): A1CF, AAGAB, AAMP, ABCB11, ABCC3, ABCC4, ABCD3, ABHD11, ABHD14B, ABHD17C, ABHD18, ABHD3, ABL1, ABR, ABRACL, ABT1, ACAA1, ACAA2, ACAD10, ACADS, ACAT2, ACOT11, ACOT13, ACOT8, ACOX1, ACP2, ACSF2, ACSF3, ACSL5, ACSS2, ACTB, ACTG2, ACTL6A, ACTMAP, ACTR3C, ACVR1B, ACVRL1, ACY1, ACY3, ADAM19, ADAMDEC1, ADAMTS14, ADAP1, ADAT2, ADAT3, ADCK1, ADCK5, ADCY6, ADGRA3, ADGRG7, ADORA2B, ADTRP, AFAP1, AFDN, AFG3L2, AGFG2, AGPS, AGR2, AGR3, AHCYL2, AIFM3, AIMP1, AK2, AKAP1, AKAP19, AKAP8, AKAP9, AKR1A1, AKR1C3, AKR7A2, ALDH16A1, ALDH18A1, ALG1, ALG11, ALG12, ALG14, ALG3, ALPG, AMACR, AMIGO3, AMN, AMT, ANAPC15, ANKDD1B, ANKFY1, ANKHD1, ANKRD27, ANKRD49, ANKS4B, ANO10, ANO7, ANO9, ANXA11, ANXA13, ANXA4, AOC1, AP1AR, AP1M2, AP3B1, AP3S2, AP5M1, AP5Z1, APAF1, APEH, APH1A, APOBEC3B, APOBR, APPL2, APRT, AQP8, ARF1, ARF6, ARFGEF1, ARFGEF2, ARFIP1, ARFIP2, ARFRP1, ARHGAP27, ARHGAP44, ARHGAP8, ARHGEF16, ARHGEF18, ARHGEF35, ARHGEF5, ARL14, ARL16, ARMC7, ARPC1A, ARPC3, ARPC4, ARPIN, ARRDC1, ARRDC4, ARSA, ARV1, ASB13, ASB7, ASCL2, ASL, ASTE1, ATF4, ATF6B, ATG4B, ATG4D, ATG5, ATL2, ATOH1, ATP10B, ATP1A1, ATP1B3, ATP23, ATP2A3, ATP2B4, ATP2C2, ATP5F1B, ATP5F1C, ATP5IF1, ATP5MC1, ATP5MC2, ATP5MC3, ATP5PB, ATP6V0D1, ATP7B, ATP8B1, AUP1, AVL9, AXIN1, B2M, B3GALT4, B3GALT5, B3GNT3, B3GNT5, B3GNT6, B3GNT7, B3GNT8, B4GALNT2, B4GALNT3, B4GALT4, BAG2, BAIAP2L1, BAIAP2L2, BAK1, BATF2, BAX, BCKDHB, BCL10, BCL2L11, BCL2L12, BCL2L14, BCL2L15, BCO1, BCS1L, BDH1, BDKRB1, BDKRB2, BECN1, BEND3, BEST2, BEST4, BICDL2, BIK, BIRC2, BKGD, BLOC1S1, BMP2, BMP3, BMP4, BMP5, BMPR1A, BNIP5, BOLA2, BOLA2B, BORA, BORCS6, BPNT1, BRI3BP, BRMS1, BROX, BRPF3, BSG, BTBD7, BTC, BTNL3, BTNL8, C10orf143, C11orf24, C11orf86, C14orf119, C14orf93, C19orf33, C1QBP, C1QTNF12, C1orf159, C1orf174, C1orf210, C1orf226, C3orf85, C4orf33, C5orf63, C6orf136, C6orf47, C8orf82, C9orf152, C9orf40, CA1, CA12, CA13, CA2, CA4, CA7, CAAP1, CABP2, CACFD1, CACNA1C, CACNA1H, CACNA2D4, CALML4, CAMK2G, CANT1, CAPN1, CAPN13, CAPN15, CAPN5, CAPN8, CAPN9, CAPZB, CARD10, CARD16, CASP1, CASP10, CASP2, CASP3, CASP5, CASP6, CASP7, CASZ1, CBFA2T2, CBLC, CC2D1A, CCDC112, CCDC125, CCDC14, CCDC142, CCDC183, CCDC47, CCDC61, CCDC68, CCDC85C, CCDC9B, CCL11, CCL13, CCL28, CCL8, CCND2, CCNJ, CCNK, CCNYL1, CCRL2, CCS, CD101, CD163L1, CD164, CD1D, CD2AP, CD320, CD9, CDC42, CDC42BPB, CDC42EP5, CDC42SE2, CDC50B, CDCA7, CDCP1, CDH1, CDH17, CDHR1, CDHR2, CDHR5, CDK10, CDK11A, CDK11B, CDK3, CDK8, CDKL1, CDKN2B, CDS1, CDX1, CDX2, CEACAM1, CEACAM16, CEACAM5, CEACAM6, CEACAM7, CEBPG, CENPV, CENPX, CEP170B, CES2, CES3, CFAP44, CFL1, CFTR, CGN, CHCHD1, CHCHD4, CHDH, CHFR, CHMP1A, CHMP2A, CHMP2B, CHMP4B, CHMP4C, CHMP6, CHP1, CHP2, CHRDL2, CHRM2, CHRM3, CHRNA3, CHRNA5, CHST5, CIAO2A, CIB1, CKB, CKMT1A, CLCA1, CLCA4, CLCN2, CLDN23, CLDN3, CLDN4, CLDN7, CLDN8, CLEC10A, CLEC19A, CLIC1, CLINT1, CLK3, CLMN, CLN3, CLN6, CLP1, CLPTM1L, CLRN3, CLUH, CLYBL, CMAS, CMBL, CMC1, CMPK1, CMTM4, CMTR2, CNGA3, CNIH4, CNKSR1, CNKSR3, CNN1, CNNM2, CNNM4, CNOT1, CNOT11, CNPPD1, COA3, COASY, COG2, COG3, COG7, COL24A1, COMTD1, COP1, COPG1, COQ2, COQ7, COQ9, CORO1B, CORO1C, CORO2A, COX10, COX19, COX4I1, COX5A, COX6A1, COX6B1, COX6C, COX7A2, COX8A, COXFA4L3, CPA6, CPNE2, CPSF1, CPT1A, CPT2, CPTP, CRACR2A, CRACR2B, CRB3, CRCP, CREB3L1, CRYBB3, CRYBG3, CRYL1, CSNK1D, CSNK1G3, CSRP1, CTBP2, CTDP1, CTDSP2, CTDSPL, CTNND1, CTSA, CTSS, CTSZ, CWH43, CYB561D2, CYBA, CYC1, CYCS, CYP2R1, CYP2S1, CYP3A5, CYP4F12, D2HGDH, DARS2, DAZAP1, DAZAP2, DCAF7, DCHS1, DCP1B, DCTN2, DCTN5, DCTPP1, DDC, DDOST, DDT, DDTL, DDX11, DDX23, DDX60, DDX60L, DECR2, DENND1B, DEPDC5, DERA, DERL1, DERL3, DGAT1, DGKQ, DHDDS, DHRS1, DHRS4, DHRS4L2, DHRS9, DHX15, DHX16, DHX32, DHX35, DIDO1, DLD, DLL1, DLST, DMBT1, DNAAF2, DNAAF5, DNAI4, DNAJC1, DNAJC11, DNAJC13, DNAJC15, DNAJC16, DNAJC22, DNM2, DNMBP, DNMT3A, DNPEP, DNPH1, DNTTIP1, DOK4, DOLPP1, DOP1B, DPAGT1, DPM3, DPP3, DPP9, DPT, DQX1, DSC2, DSG2, DTX2, DTX3L, DTX4, DUS1L, DYNLT1, DYRK2, E2F2, E2F4, E2F8, EAPP, ECH1, ECHDC1, ECI1, EDC4, EDEM3, EDN3, EFCC1, EFHD2, EFL1, EFNA2, EFNA4, EFNB2, EHBP1L1, EHF, EIF1AD, EIF3K, EIF4E2, EIF4EBP2, EIF4EBP3, EIF5, EIF6, ELF3, ELL3, ELMO3, EMILIN1, EML1, EML4, ENGASE, ENPP3, ENTPD5, ENTPD6, ENTPD8, EPB41L4B, EPCAM, EPHA10, EPHA7, EPHB2, EPHX2, EPS8L2, EPS8L3, ERAP1, ERBB2, ERBB3, ERCC5, ERGIC1, ERGIC3, ERLIN1, ERN2, ERP29, ERP44, ESPN, ESRP1, ESRP2, ESRRA, ETFA, ETHE1, ETNK1, EXD3, EXO5, EXOC3, EXOC3L4, F11R, F2RL1, FAABTP, FAAH, FABP1, FABP2, FADD, FAHD1, FAM110C, FAM120A, FAM120AOS, FAM135A, FAM162A, FAM177A1, FAM234A, FAM32A, FAM3D, FAM43A, FANCF, FAR1, FAR2, FARP1, FARP2, FASTK, FASTKD1, FASTKD3, FASTKD4, FAT1, FBH1, FBXL12, FBXL14, FBXL22, FBXL6, FBXO34, FBXO46, FCGRT, FCSK, FDFT1, FDPS, FER1L6, FERMT1, FEV, FFAR4, FGD6, FGFR4, FH, FHIP1B, FKBP2, FLAD1, FLNB, FLVCR2, FMN1, FOXA1, FOXA2, FOXA3, FOXD2, FOXF1, FOXF2, FOXH1, FOXP2, FRK, FRMD1, FRYL, FSAF1, FSIP2, FUCA1, FUCA2, FUT2, FUT3, FUT4, FUT6, FXYD3, FZD5, FZD7, GABRR2, GAK, GAL3ST2, GALE, GALK2, GALM, GALNS, GALNT1, GALNT12, GALNT3, GALNT4, GALNT5, GALNT7, GALNT8, GALR2, GANC, GAR1, GBA2, GBF1, GBP3, GCC2, GCNT2, GCNT3, GDAP2, GDE1, GDI2, GDNF, GDPD3, GDPGP1, GEM, GEN1, GFER, GFI1, GFPT1, GFUS, GGA3, GGH, GGT1, GGT6, GHITM, GID8, GIPC1, GIPC2, GIPR, GJC1, GLB1, GLB1L2, GLI4, GLIPR2, GLOD4, GLP2R, GLYATL3, GLYR1, GMDS, GMNN, GMPPA, GMPPB, GNA11, GNE, GNG5, GOLGA1, GOLGA3, GOLIM4, GOLM1, GOLPH3, GOLPH3L, GON7, GORAB, GORASP1, GPA33, GPBP1L1, GPN2, GPR108, GPR153, GPR15LG, GPR160, GPR35, GPR39, GPRIN2, GPT, GPX2, GRAMD4, GREM2, GRN, GRTP1, GSDMB, GSDMD, GSE1, GSKIP, GSPT1, GSR, GSS, GSTK1, GSTM4, GTF2H2, GUCA2A, GUCA2B, GUCD1, GUCY1A1, GUCY2C, GUSB, H1-0, H1-5, H2AC11, H2AC13, H2AZ1, H2BC13, H4C11, HACL2, HADH, HAND1, HAND2, HARS2, HAUS4, HAUS8, HAVCR1, HCN3, HDAC1, HDAC10, HDAC4, HDGF, HDHD3, HDHD5, HEATR3, HEATR5A, HECTD3, HEPACAM2, HES2, HES6, HEXB, HHLA2, HIBCH, HIGD1A, HIGD2A, HINT1, HK2, HKDC1, HLA-A, HLX, HMBS, HMCN2, HMG20B, HMGCL, HMGCR, HMGCS2, HMGN4, HNF1A, HNF4A, HNF4G, HNMT, HNRNPAB, HNRNPF, HNRNPL, HOXA1, HOXA10, HOXA11, HOXA13, HOXA2, HOXA3, HOXA5, HOXA6, HOXA7, HOXA9, HOXB2, HOXB3, HOXB4, HOXB5, HOXB6, HOXB7, HOXB9, HOXD1, HOXD3, HOXD4, HPDL, HPGD, HPGDS, HPS1, HPS6, HRCT1, HSBP1L1, HSD11B2, HSD17B11, HSD17B2, HSD17B8, HSH2D, HTATIP2, HTR3A, HTR3E, HTR4, HUNK, HUS1, HYI, IARS2, IDH1, IDH3B, IFI27, IFI35, IGHMBP2, IGLL5, IGSF3, IGSF9, IHH, IL10RB, IL17RE, IL18, IL32, IL4R, IL7, ILDR1, ILK, IMMT, IMPA1, INAVA, INO80E, INPPL1, INSC, INSL5, INTS14, INTS8, IP6K2, IPMK, IPO8, IQGAP2, IQGAP3, IRF3, ISL2, ISOC2, IST1, ISX, ITM2C, JAGN1, JCAD, JCHAIN, JOSD1, JPT1, JTB, KCNE3, KCNG3, KCNH2, KCNK5, KCNK6, KCNMA1, KCNN4, KCNQ4, KCTD5, KDELR1, KDELR2, KDF1, KDM4A, KDM7A, KGD4, KHDC4, KHNYN, KIAA2013, KIF13B, KIF16B, KIF22, KITLG, KLC4, KLF3, KLF5, KLHDC2, KLHL6, KLK15, KRAS, KRCC1, KRT12, KRT18, KRT19, KRT20, KRT8, KRTCAP2, KRTCAP3, L1TD1, LAD1, LAMB3, LAMTOR2, LARP4B, LARP7, LASP1, LBHD1, LBR, LCOR, LDAH, LDHD, LEFTY1, LETM1, LFNG, LGALS2, LGALS3, LGALS3BP, LGALS4, LGALS9, LGALS9B, LGALS9C, LGR4, LHFPL2, LHX4, LIAS, LIMA1, LIMK2, LIMS2, LINS1, LIPH, LLGL2, LMAN2, LMTK2, LNX2, LOC124900286, LPAR5, LPCAT3, LPCAT4, LPIN3, LRATD1, LRBA, LRIG1, LRIT2, LRP10, LRP5, LRPPRC, LRR1, LRRC1, LRRC14, LRRC19, LRRC3, LRRC31, LRRC57, LRRC59, LRRC66, LRRC75A, LRRK1, LRRN2, LSM4, LSM7, LSM8, LSR, LTBR, LTK, LTO1, LURAP1L, LXN, LYPLA2, LYSET, MAB21L2, MACIR, MACROH2A1, MAD2L1BP, MADCAM1, MAEA, MAGI3, MAIP1, MALL, MANSC1, MAP2K2, MAP2K6, MAP3K21, MAPK13, MAPK3, MAPK7, MAPKAPK5, MARK2, MARS2, MARVELD2, MARVELD3, MASP1, MAST2, MAT2B, MAVS, MAZ, MBOAT1, MCOLN2, MCRIP2, MCTP2, MCU, ME2, MECOM, MED11, MED16, MED18, MED20, MEP1A, MESP2, METAP1, METTL15, METTL17, METTL24, METTL25B, METTL2A, MFHAS1, MFSD11, MGAM2, MGAT2, MGAT4A, MGAT4B, MGLL, MGST2, MIA2, MICALL1, MICALL2, MICOS10, MIDEAS, MIER1, MIER3, MIGA2, MINK1, MIPOL1, MISP, MISP3, MIX23, MKRN1, MLEC, MLLT3, MLX, MLXIP, MMP15, MMUT, MNX1, MOB1A, MOB3B, MOGAT2, MOGAT3, MOGS, MORN5, MPDU1, MPI, MPND, MPST, MPV17L2, MRGPRD, MRGPRF, MRPL1, MRPL11, MRPL12, MRPL13, MRPL16, MRPL2, MRPL21, MRPL27, MRPL34, MRPL35, MRPL4, MRPL53, MRPS12, MRPS16, MRPS18A, MRPS18C, MRPS25, MRPS33, MRPS34, MRPS35, MRPS5, MRRF, MS4A12, MS4A4E, MSH5, MST1R, MTCH2, MTFMT, MTFP1, MTIF2, MTMR11, MTNR1A, MTRES1, MTRF1, MUC1, MUC12, MUC13, MUC2, MUC20, MUC3A, MUC4, MUL1, MUS81, MVP, MXD3, MYB, MYCBP, MYH11, MYH14, MYL12B, MYL5, MYL6, MYLK, MYO15B, MYO1A, MYO1D, MYO1E, MYO5B, MYO5C, MYO7B, MYOCD, MYORG, MYSM1, MZB1, NAA35, NAA60, NAAA, NAALADL2, NADK, NADSYN1, NAGA, NANS, NAPEPLD, NAPRT, NARS1, NAT1, NAT2, NBEAL1, NBPF1, NCBP1, NCBP2AS2, NCBP3, NCLN, NCOR1, NCSTN, NDC1, NDOR1, NDUFA10, NDUFA9, NDUFS3, NDUFV1, NEDD4L, NEK3, NEO1, NET1, NEU4, NEURL1B, NEUROG3, NFATC2IP, NHEJ1, NHERF4, NHLRC3, NHSL1, NHSL3, NIPA2, NIPAL1, NIPSNAP3A, NIT1, NKX2-3, NKX3-2, NME6, NMI, NMNAT1, NOA1, NOL4L, NOS2, NOTCH1, NOTO, NOXA1, NPIPB15, NPY4R, NR1H4, NR1I2, NR2C2AP, NR2F6, NR3C2, NR5A2, NRARP, NRAS, NRIP1, NSD2, NSMCE4A, NSUN2, NSUN3, NSUN5, NT5C, NT5C3A, NT5DC3, NTSR1, NUDT12, NUDT13, NUDT15, NUDT22, NUGGC, NUMA1, NUMB, NXN, NXPE1, NXPE2, NXPE4, OAF, OAS1, OCEL1, OCIAD2, OCLN, OGFOD2, OLFM4, OMA1, OMP, OPLAH, OPN3, OR10G4, OR2A7, OR4D5, OR51E2, OR52W1, OR56B4, OR6M1, ORMDL2, OS9, OSBPL5, OSBPL7, OTOP2, OTULINL, OVOL2, OXA1L, OXGR1, OXNAD1, OXSM, P2RX4, P2RY1, P2RY14, P3H2, PACSIN2, PADI2, PAFAH2, PAG1, PAK4, PANK1, PANK3, PAPSS2, PAQR5, PAQR8, PARL, PARM1, PARP12, PARP3, PARP4, PARS2, PAX4, PBLD, PCCA, PCDH1, PCK1, PCK2, PCNX3, PCSK5, PCSK9, PCTP, PDCD10, PDCD4, PDCD6, PDCD6IP, PDE3A, PDE3B, PDE4C, PDE6A, PDE8A, PDE9A, PDSS1, PDSS2, PDXDC1, PDZRN3, PDZRN4, PEX11A, PEX13, PEX26, PFKFB2, PFKL, PFN1, PGAP3, PGAP6, PGBD2, PGCKA1, PGGT1B, PGM5, PGPEP1, PHACTR4, PHB1, PHB2, PHETA1, PHETA2, PHF23, PHGR1, PHLDA2, PHLPP2, PHOX2B, PHPT1, PHYKPL, PIEZO1, PIGG, PIGO, PIGR, PIGS, PIGT, PIGU, PIGZ, PIK3C2B, PIP5K1B, PIRT, PIWIL4, PKIB, PKN2, PKP2, PLA2G10, PLA2G2C, PLA2G4A, PLAAT2, PLAC8, PLAGL2, PLAT, PLCB3, PLCD1, PLCD3, PLCE1, PLEK2, PLEKHA6, PLEKHA7, PLEKHG6, PLEKHJ1, PLEKHO1, PLGRKT, PLOD3, PLPBP, PLPP2, PLPP6, PLS1, PLSCR1, PMM2, PMPCB, PNN, PNP, PNRC2, POC1B, POFUT1, POLD1, POLD3, POLD4, POLG, POLR1H, POLR2H, POU2AF2, POU2AF3, POU5F1, PPA2, PPARA, PPARGC1B, PPCS, PPIC, PPIL2, PPP1CA, PPP1CC, PPP1R11, PPP1R14D, PPP1R16A, PPP4C, PPP4R3A, PRAC1, PRAP1, PRDX5, PRELID1, PRELID2, PRELID3B, PREP, PRKAB1, PRKCSH, PRKG2, PROM1, PROSER1, PRP4K, PRPH, PRR13, PRR14L, PRR15, PRR15L, PRR5L, PRRG2, PRSS12, PRSS16, PRSS36, PRSS8, PRXL2B, PSEN1, PSKH1, PSMA4, PSMA5, PSMB10, PSMB8, PSME1, PSME2, PTAR1, PTBP1, PTBP3, PTGDR, PTGDR2, PTGER4, PTGFRN, PTGR3, PTGS1, PTK6, PTPN18, PTPRF, PTPRH, PTPRK, PTRH2, PWP2, PWWP2A, PWWP2B, PXMP2, PXN, PYCARD, PYGB, PYM1, PYROXD1, PYY, QARS1, QPCTL, QRFP, QRSL1, R3HDML, RAB11FIP1, RAB19, RAB1B, RAB23, RAB25, RAB27A, RAB32, RAB42, RAB8A, RABEP2, RAD9A, RALY, RAP1A, RAPGEFL1, RARS1, RASEF, RASL11A, RASSF3, RASSF6, RASSF7, RAVER1, RAVER2, RBM47, RBM7, RCCD1, RCE1, RCOR1, RDH13, REP15, REPIN1, RER1, RETNLB, RETSAT, RFXANK, RGP1, RGS10, RHBDL2, RHOC, RHOF, RHOT2, RHPN2, RILP, RIOK3, RIPK1, RIPK3, RMDN2, RNASEL, RNF103, RNF126, RNF150, RNF167, RNF186, RNF19B, RNF26, RNF43, RNF44, RNF5, RNF7, RNPEP, RNPEPL1, ROR2, RPF1, RPIA, RPL36AL, RPP21, RPP25, RPS26, RPS29, RPS6KA1, RPS6KA5, RPUSD1, RPUSD2, RRBP1, RREB1, RRP8, RSRP1, RTCB, RTN4IP1, RTP4, RUBCNL, RUNDC1, RXFP4, S100A10, S100A6, SAAL1, SACK1E, SAE1, SAMD13, SAP30L, SATB1, SATB2, SAXO6, SCAF4, SCAMP2, SCAP, SCIN, SCML4, SCN9A, SCNN1A, SCNN1B, SCNN1G, SCO1, SCP2, SCYL2, SCYL3, SDCBP2, SDF2, SDF4, SDHA, SDHAF1, SDHB, SDHC, SDHD, SECTM1, SEL1L3, SELENBP1, SELENOS, SEMA3A, SEMA3C, SEMA4B, SEMA4G, SEMA6A, SEMA6D, SEPHS2, SEPSECS, SEPTIN9, SERF2, SERINC2, SERINC5, SERTAD3, SF3B4, SF3B5, SF3B6, SFT2D1, SFXN4, SGK2, SGPL1, SGPP2, SGSM3, SH2B1, SH2D3A, SH2D6, SH2D7, SH3BGRL2, SH3BP1, SH3RF1, SHLD2, SHROOM1, SHROOM3, SIAE, SIGIRR, SIPA1L2, SIPA1L3, SIRAL1, SIRT6, SIRT7, SKIC2, SLC10A5, SLC12A2, SLC12A7, SLC16A1, SLC16A5, SLC17A4, SLC17A5, SLC20A1, SLC22A23, SLC22A5, SLC23A3, SLC25A1, SLC25A10, SLC25A13, SLC25A20, SLC25A24, SLC25A3, SLC25A38, SLC26A2, SLC26A3, SLC26A6, SLC27A2, SLC27A4, SLC28A2, SLC30A10, SLC33A2, SLC35A1, SLC35A3, SLC35A4, SLC35B3, SLC35C1, SLC35D1, SLC35D2, SLC35F2, SLC35G1, SLC36A1, SLC37A1, SLC37A3, SLC37A4, SLC39A11, SLC39A4, SLC39A5, SLC39A7, SLC3A1, SLC41A2, SLC44A3, SLC44A4, SLC46A3, SLC4A2, SLC4A4, SLC50A1, SLC51A, SLC51B, SLC52A2, SLC5A7, SLC67A1, SLC67A2, SLC9A1, SLC9A2, SLC9A3, SLMAP, SLX1A, SMAGP, SMARCC1, SMIM14, SMIM15, SMIM22, SMIM28, SMIM31, SMIM32, SMIM5, SMPD3, SMPDL3A, SMPDL3B, SMTN, SNRPA, SNRPB, SNX15, SNX30, SNX7, SOCS6, SOWAHB, SOWAHC, SP1, SPAG1, SPATS2L, SPCS3, SPG11, SPIB, SPINK4, SPINT1, SPINT2, SPIRE2, SPNS1, SPOP, SPPL2A, SPR, SPTSSA, SQOR, SRC, SRCAP, SRF, SRI, SRMS, SRPK1, SRRM2, SRSF1, SRSF2, SRSF4, SRSF7, SSC5D, SSH3, ST14, ST3GAL4, ST6GALNAC1, STAMBPL1, STAP2, STARD10, STARD5, STAT6, STIL, STK16, STK24, STK38, STOML2, STON1, STRBP, STX10, STX19, STX3, STXBP2, STYK1, SUCLG1, SUCLG2, SUDS3, SULT1A1, SULT1A2, SULT1A3, SULT1A4, SULT1B1, SUMF1, SUOX, SURF6, SVOPL, SWSAP1, SYDE2, SYNJ2BP, SYNM, SYTL2, TAB2, TACO1, TACR2, TAF11, TAPBP, TAPBPL, TARS1, TAS1R3, TAS2R38, TBC1D1, TBCC, TBPL2, TBX10, TCEA3, TCF7L2, TDG, TDP2, TDRD7, TEAD3, TENT5C, TEP1, TEPSIN, TERT, TES, TFCP2L1, TFF3, TFG, TGFB1I1, TGIF1, TGOLN2, THAP4, THG1L, THOC6, THUMPD1, TIFAB, TIGD5, TIGD6, TIMCC, TIMM10B, TIMM13, TIMM44, TINAG, TIPE1, TIRAP, TJP3, TK1, TLCD2, TLCD4, TLDC2, TLR3, TLX2, TM9SF2, TM9SF3, TM9SF4, TMBIM4, TMBIM6, TMC4, TMC5, TMCC3, TMCO1, TMED2, TMEM102, TMEM106C, TMEM115, TMEM123, TMEM127, TMEM129, TMEM131, TMEM139, TMEM141, TMEM150B, TMEM161B, TMEM168, TMEM170A, TMEM171, TMEM176A, TMEM176B, TMEM177, TMEM179B, TMEM183A, TMEM184A, TMEM186, TMEM220, TMEM223, TMEM236, TMEM238, TMEM248, TMEM250, TMEM252, TMEM253, TMEM259, TMEM37, TMEM41B, TMEM44, TMEM45B, TMEM51, TMEM53, TMEM54, TMEM59, TMEM60, TMEM61, TMEM62, TMEM63A, TMEM63B, TMEM72, TMEM80, TMEM82, TMEM87A, TMEM87B, TMEM98, TMEM9B, TMIGD1, TMPPE, TMPRSS2, TMPRSS4, TMSB10, TMTC2, TMUB1, TMUB2, TMX1, TMX2, TNFRSF10A, TNFRSF11A, TNFRSF14, TNFRSF21, TNFSF13, TNIP2, TNK1, TNRC18, TOE1, TOM1L1, TOMM22, TOMM40, TOMM40L, TONSL, TOP1, TOR1B, TOR2A, TOR3A, TOR4A, TOX, TOX3, TP53I3, TPCN2, TPD52, TPMT, TPRN, TPSG1, TRABD, TRABD2A, TRADD, TRAF4, TRAF7, TRAFD1, TRAPPC10, TRAPPC14, TRAPPC6A, TRIM10, TRIM14, TRIM15, TRIM21, TRIM26, TRIM31, TRIM40, TRIM47, TRIM68, TRIOBP, TRIP4, TRIR, TROAP, TRPA1, TRPM4, TRPM5, TRPM6, TSEN2, TSEN54, TSHZ1, TSLIG1, TSPAN1, TSPAN11, TSPAN15, TSPAN2, TSPAN3, TSPAN8, TST, TSTD1, TTC13, TTC22, TTC23, TTC31, TTC38, TTC39A, TTC39B, TTLL12, TTLL6, TUBAL3, TUFM, TWF1, TXN, TXNDC11, TXNDC17, TXNDC5, U2AF1, U2AF2, UAP1, UBA7, UBE3B, UBP1, UBR2, UBXN10, UCK2, UCN3, UEVLD, UGDH, UGP2, UGT2A3, UGT2B15, UGT2B17, UNC13B, UQCC3, UQCRC1, UQCRC2, UQCRFS1, URAD, URGCP, URM1, USH1C, USP12, USP19, USP43, USP7, VAMP8, VANGL1, VASP, VAV3, VDAC2, VDR, VIL1, VILL, VIP, VIPR1, VPS13A, VPS25, VPS26C, VPS28, VPS29, VPS36, VPS37B, VPS4B, VPS51, VPS52, VSIG10, VSIG2, VWA5A, WASHC2A, WASHC2C, WASL, WDR1, WDR55, WNK2, WNK4, WNT2B, WNT9A, XDH, XPNPEP1, XYLB, XYLT1, YJU2B, ZACN, ZBED4, ZBTB3, ZBTB7A, ZBTB7B, ZBTB7C, ZCCHC10, ZDHHC12, ZDHHC13, ZDHHC23, ZDHHC3, ZDHHC6, ZDHHC7, ZFAND2B, ZFP3, ZFP62, ZFP64, ZFPL1, ZFYVE19, ZFYVE27, ZG16, ZKSCAN1, ZKSCAN3, ZNF124, ZNF169, ZNF215, ZNF217, ZNF219, ZNF28, ZNF3, ZNF320, ZNF326, ZNF33A, ZNF394, ZNF44, ZNF440, ZNF443, ZNF468, ZNF480, ZNF511, ZNF513, ZNF552, ZNF562, ZNF564, ZNF57, ZNF575, ZNF587, ZNF587B, ZNF600, ZNF652, ZNF655, ZNF688, ZNF69, ZNF700, ZNF701, ZNF703, ZNF710, ZNF764, ZNF768, ZNF774, ZNF775, ZNF784, ZNF787, ZNF789, ZNF799, ZNF808, ZNF816, ZNF823, ZNF845, ZNF852, ZNF888, ZNF91, ZNRF2, ZSCAN16, ZSCAN29, ZSCAN9, ZSWIM1, ZSWIM3, ZSWIM5, ZSWIM6, ZZEF1
Column: 41467_2020_20087_MOESM11_ESM.xlsx-Supplementary_Data_8B-FinucaneSEG_Colon_Transverse
Caption: S-LDSC. We determined that the non-coding annotations retained the bulk of the overall signals (**8**)  Supplementary Dataset 8

Paper: PMC7721881 (part 24 of 81)
